Gene lists read by software from the paper's tables and supplementary files (Rummagene). Names were converted to human gene symbols, whatever the organism studied; row order is not kept.

Genes (166): ABAT ABRA ACTA1 ADAM12 ADAMTS15 ADAMTS6 AFG2A AKAP12 AMPH ANKRD2 AQP3 AREG BHLHE40 BHLHE41 BRIP1 C11orf96 C4orf54 CACNA1D CALN1 CCL4 CCN1 CCN2 CCNE2 CD200 CD274 CDC6 CDKN2C CENPH CENPK CENPU CLDN1 CMPK2 COL12A1 CSRP1 CTSV CX3CR1 DCLK1 DDAH1 DGKI DPYSL2 DRD1 DTL DUSP1 DUSP5 DUSP6 EGLN3 EGR1 EGR3 ELAVL2 EMP1 ENPEP EPHA2 FAM117B FANCG FANCI FJX1 FLT1 FOS FOSL2 GADD45G GINS2 GINS3 HBEGF HELLS HERC5 HERC6 HK2 HSPA2 ICAM4 IFIT1 IFRD1 IL17B IRS2 ITGA4 KIF20A KRT18 KRT19 KRT80 LIPG LMCD1 LOXL4 LPL LRRC8B MAFF MAP2K1 MCM2 MCM5 MCM6 MCM7 MICAL2 MRAP2 MYC MYOF NABP1 NANOS1 NAV3 NEB NEDD9 NIPAL4 NPPB NR4A3 P2RY14 P3H2 PALMD PCDH8 PCLAF PDE10A PDLIM4 PDYN PHLDA1 PIK3AP1 PLAU PLEKHG1 PLPP3 PLSCR4 POLE2 PRIMA1 PTPRE RDH10 RFTN1 RGS4 RMI2 RNASEH2A RND3 RRM2 SAMD13 SCN7A SELENOP SEMA6D SERPINE1 SFRP2 SGMS2 SH3RF1 SHC4 SLC6A6 SLCO5A1 SOX9 SPHKAP SPMIP1 SPRY4 STAMBPL1 SYNE2 SYNJ2 SYNPO2 SYNPR TAGLN TFPI2 TGFBR3 THBS1 TIMELESS TM4SF1 TMEM14A TMT1A TNFAIP8 TNFRSF11B TNFRSF12A TRIM58 TRIM9 TUBA4A TYMS UBASH3B UHRF1 VMP1 VSIR XRCC4 ZNF469
Column: Table2.DOCX-0-gene_name
Caption: Click here for additional data file

Paper: PMC8860901
